Paper: PMC10714661
Gene lists read by software from the paper's tables and supplementary files (Rummagene). Names were converted to human gene symbols, whatever the organism studied; row order is not kept.

Column: 13046_2023_2902_MOESM1_ESM.docx-0-Antibody
Caption: Real-time RT-PCR and PCR array were performed, as described in the **Supplementary Methods**  Additional file 1: Supplementary Fig. S1. Cytofluorimetric analyses of endothelial cell marker expression in HUVEC (top of the panel), and HAEC (bottom of the panel). Both endothelial cell types expressed CD31/PECAM-1, CD34, CD54, CD309/VEGFR2 and vWF, but did not express CD45. Red lines: isotype control. Experiments were performed in triplicate. Supplementary Fig. S2. Western blot analysis showing that both HUVEC and HAEC express EBI3, but not the p28 (IL30) subunit of the heterodimeric (p28/EBI3) cytokine IL27. A representative image of triplicate experiments is shown. Supplementary Fig. S3. Cytofluorimetric analysis of cell apoptosis, by annexin V staining, in HUVEC (top of the panel) and HAEC (bottom of the panel) co-cultured or not with wild type DU145, IL30KO-DU145 or IL30-DU145. The negative annexin V staining indicates the absence of cells undergoing apoptosis in all conditions. Experiments were performed in triplicate. Supplementary Fig. S4. Western blot analysis of ANG, CXCL9, EDN1 and TGFB2 protein expression in HAEC co-cultured with DU145 (left side of the panel) or PC3 cells (right side of the panel). Representative images of three experiments. Supplementary Fig. S5. Western blot analysis of phosphorylated HSP60, p53, CREB and GSK3b proteins in ECs (HUVEC and HAEC) treated with rhIL30. Supplementary Fig. S6. Expression of CXCR3 isoforms in HAEC and HUVEC, as determined by RT-PCR. CXCR3A: 111 bp; CXCR3B: 79 bp; CXCR3-alt: 135 bp. Supplementary Fig. S7. Western blot analysis of CXCL6 and THBS2 protein expression in ECs (HAEC) co-cultured with IL30KO-DU145 (A) or IL30KO-PC3 (B) versus ECs co-cultured with control (NTgRNA-treated) or wild type (WT) DU145 or PC3 cells. Western blot analysis of IGF1 protein expression in ECs co-cultured with IL30 overexpressing or knockout DU145 or PC3 cells (C). Representative images of experiments in triplicate. Supplementary Fig. S8. Immunohistochemical analyses of PC3 (A) and DU145 (B) tumors show that expression of LGALS4 (a, b) and TNFa (c, d) is stronger in IL30 overexpressing tumors when compared to the respective wild type tumors (e, f). Results from EV-tumors were comparable to wild type tumors. Magnification: X400. Supplemental Fig. S9. Expression of CXCR5 in PC tissues obtained from patients bearing IL30Neg PC or IL30Pos PC. Inset shows a magnification of CXCR5 positive tumor cells. Representative images of the immunohistochemical study are shown. Magnification: X400. Supplementary Table S1. Antibodies used in flow cytometry. Supplementary Table S2. List of genes included in the apoptotic signaling pathway. Supplementary Table S3. Antibodies used in immunostaining. Supplementary Table S4. Gene list of the RT2 Profiler Human Angiogenesis PCR Array (#PAHS-024ZR). Supplementary Table S5. Immunohistochemical analysis of IL30 expression, microvessel density and proliferation index in wild type, IL30 gene tr [...]
Genes (14): CD34 CXCR3 EDNRA EDNRB EPCAM F8 FCGR1A IL27 IL6R IL6ST ITGAV JAG1 PECAM1 PTPRC

Column: 13046_2023_2902_MOESM1_ESM.docx-1-Symbol
Genes (161): ADD1 AIFM3 ANKH ANXA1 APP ATF3 AVPR1A BAX BCAP31 BCL10 BCL2L1 BCL2L10 BCL2L11 BCL2L2 BGN BID BIK BIRC3 BMF BMP2 BNIP3L BRCA1 BTG2 BTG3 CASP1 CASP2 CASP3 CASP4 CASP6 CASP7 CASP8 CASP9 CAV1 CCNA1 CCND1 CCND2 CD14 CD2 CD38 CD44 CD69 CDC25B CDK2 CDKN1A CDKN1B CFLAR CLU CREBBP CTH CTNNB1 CYLD DAP DAP3 DCN DDIT3 DFFA DIABLO DNAJA1 DNAJC3 DNM1L DPYD EBP EGR3 EMP1 ENO2 ERBB2 ERBB3 EREG ETF1 F2 F2R FAS FASLG FDXR FEZ1 GADD45A GADD45B GCH1 GNA15 GPX1 GPX3 GPX4 GSN GSR GSTM1 GUCY2D H1-0 HGF HMGB2 HMOX1 HSPB1 IER3 IFITM3 IFNB1 IFNGR1 IGF2R IGFBP6 IL18 IL1A IL1B IL6 IRF1 ISG20 JUN KRT18 LEF1 LGALS3 LMNA LUM MADD MCL1 MGMT MMP2 NEDD9 NEFH PAK1 PDCD4 PDGFRB PEA15 PLAT PLCB2 PLPPR4 PMAIP1 PPP2R5B PPP3R1 PPT1 PRF1 PSEN1 PSEN2 PTK2 RARA RELA RETSAT RHOB RHOT2 RNASEL ROCK1 SAT1 SATB1 SC5D SLC20A1 SMAD7 SOD1 SOD2 SPTAN1 SQSTM1 TAP1 TGFB2 TGFBR3 TIMP1 TIMP2 TIMP3 TNF TNFRSF12A TNFSF10 TOP2A TSPO TXNIP VDAC2 WEE1 XIAP
